Paper: PMC6020472
Gene lists read by software from the paper's tables and supplementary files (Rummagene). Names were converted to human gene symbols, whatever the organism studied; row order is not kept.

Column: 13073_2018_557_MOESM6_ESM.xlsx-A_E-GEOD-8057-Therapy-induced_stress_response_is_associated_with_downregulation_of_pre-mRNA_splicing_in_cancer_cells
Caption: showed that spliceosomal gene levels were gradually downregulated (Fig. 3 a, b; Additional file **6**)  Description of gene clusters identified by the time clusterization analysis. (XLSX 415 kb)
Genes (1732): STAT6 CD4 ROS1 CAV1 EXT2 SEC14L1 STK17A PCBP4 IGF1R ETFB EXOG SOX11 UBE2V2 WDR82 ALDH1A3 FTH1 ZBTB17 THUMPD1 SLC29A2 RER1 IGF2R RPS19 FOXF2 GRAMD4 MYO6 POLE2 F8 LTBP2 CST6 KAT2A PPP1R1A RGS20 ANXA3 WWP1 NCF4 SFRP1 NR0B2 LLGL1 NRTN WDR7 ERBB3 TUBB CROT HES2 SIKE1 MANBA YARS2 GRIP2 ARID4A EIF1AX KNG1 HMGN4 ROCK2 ZFP36L2 NEMP1 COL8A1 SULT1A1 ANKRD28 KCNK1 EGR2 FGFR2 UPF3A CAMK1G PCMTD2 ZNF337 NFYB GADD45B CDC27 TP53I11 LIMK2 KHK IFT20 SIK2 JAK1 TPM2 HOXB2 PRPS1 EPHA2 PHLDA2 TAP1 LRBA LIG1 DDR2 IRF8 MT1A MMRN1 ESR1 RP2 HPGD TNP2 MXI1 CTBP1 GLDC HIVEP2 PBX1 NMB PDPN HDAC1 F2 PRSS12 TENM4 NDUFS5 TROAP RRP15 METTL1 GM2A ADD3 AP1G2 TXLNA CFLAR AZIN1 NACC2 GNAO1 BCL7B MTUS2 MRPL28 ULK2 GNAQ ASB4 CHRNA5 MON2 LARP4B JAG2 GNA11 SNX17 NEBL PNO1 NCOA4 NOL7 IFRD1 CCDC86 UBE2J1 MICA ACYP1 TRAF3IP2 UBE2C ENTREP3 CTSK ZNF529 ZKSCAN1 GNAZ ADARB1 PLK1 CALCOCO1 BNIP3L EREG KPNA4 SDC4 ETS2 SVIL SGCA FAS HMX1 FAM53B SPTAN1 MRPL49 PRPF18 PARP3 DELE1 GRM1 TNFRSF25 COPA COX10 PTPN21 PTK2 TRIAP1 CMKLR1 CD7 ADCY9 AMD1 SECTM1 PRKX CAMK2B VPS13B PPP1R37 SLITRK5 DPYSL4 CBLB TYROBP AP1S2 KBTBD2 MOS ADCY1 LPCAT3 ACSL3 STX8 STAM2 ZMYM3 SYNGR2 LAMC1 LDAF1 ARC FRAT2 ALDH3B1 CSDC2 EIF3F DENND3 DHRS3 XPO6 FNBP1L PPP1R3C ARHGAP19 RALGAPB NOTCH3 NDN CAMLG CFD PODXL GTF2B GPC1 MORF4L2 CCNG2 H1-1 CAP2 AGT MYL3 VARS1 CNOT9 PCDH1 RHOC MPHOSPH6 NR2F1 TM9SF4 SLC3A2 MAP2 ZBTB20 NKX2-2 ITIH1 HUWE1 PPP1CA CDKN1A LYRM9 CARD10 LSM3 MBD1 TFEB FUCA1 STK25 CDC25A ATP5F1B LGALS3 SIAH2 INPP1 LHX2 EXPH5 COL9A3 NRF1 PSG9 DNTT PTGER4 MXRA7 SND1 PPM1H ABCC1 UBTF RPE MYL5 EFS GABARAPL2 WT1 BLVRB TBC1D30 P4HA1 FGF12 IMP4 FXR1 R3HDM2 CSPG5 FRMPD1 CRTAP NHERF1 ATP6V1D CHSY1 ATOSB BLCAP P3H4 RIOK3 TYR DAG1 RANGAP1 CD14 GRIA1 CHPF SFN DYNLT1 ID1 MATK KISS1 RB1 SPAG1 MEOX1 TRRAP KDM4C LITAF STON1 GOSR1 LMNA HSPA4L ARHGAP11A GUCY1A2 TCOF1 MEN1 MRTFA MARF1 CEL GEMIN4 MICU1 SF1 PARN MAOA LSM4 CHKA KALRN GLIPR1 KCNN4 RRP7A S100A10 BCL9 BST1 JMJD6 RABGAP1L BABAM2 HIBCH RARRES2 CRYAA DIRAS3 TRIP13 PAM ABL1 DMC1 TOB1 MASP2 SECISBP2L KLF10 SAP30 MED6 PMS1 NR2E3 SLC38A6 IER2 SIN3B ATP4A SSTR2 FBXL14 MEF2C ABCF3 RSU1 CSNK2B DNAJC16 MFNG TXNRD1 IAH1 ENOX2 PRR4 PCBP2 KIF20B PRDX1 PCGF1 DHH SCTR TRAK2 SLC25A4 SMYD5 RTL8C NOP16 IER3 CTNNBIP1 LTBP1 PTPRH GTF3C1 MDM2 MOGS NTSR1 GNG7 ATP10D PSD3 PRAF2 NTRK2 IVNS1ABP IGBP1 EEA1 SRPK2 PVALB CHKB C1S PLTP GPLD1 MYLK FBXO46 ORC4 SGSM3 AFF1 LRRFIP1 JUNB FXN PTGES HDAC5 ATP6AP2 SLC23A2 ELF5 RNPS1 VGLL4 GALR2 KIF3B ATN1 PLK3 ICMT YJU2 GMDS MAGI2 SNRPD1 PNRC1 BCL6 EGFR FBXL2 LRP8 RCOR1 TOR1A RFK MAU2 HSPA2 POU3F2 RGS16 ANKLE2 EZH1 SLIT2 PSMC3IP SCAMP5 TULP3 PPRC1 CSRNP2 KYNU ZNF33B NRCAM POU3F4 MGRN1 PTOV1 HMMR CLOCK IL4R CCL5 MYH11 LRRC32 ALAS1 TTC28 ATP11A PLEKHB1 KDELR2 EIF3A KCNH2 TLN2 HMOX1 BRCA2 TMEM131 CARM1 DYRK2 SRP72 CLEC16A GAA HS3ST1 GNAI1 ZNF133 RARG SERINC3 CD79A TNNC2 DGKA PAQR4 SRSF10 ABCC5 PUM1 PNPLA6 ITM2B CHEK2 ACAT2 TRIM3 CPE KNTC1 CCL21 BTG2 TP53I3 FLT3LG SETD1B CCL3 RAMP1 FADS2 ABCA3 BBS4 GH1 AIMP2 MELTF FYN MCM6 PRDX6 DAXX CD46 SNX1 POU2F1 SLC25A3 UTP18 GRIN2C BLTP1 BMP1 CELSR1 HYAL3 URI1 B2M SETDB1 GLI2 FKBP2 ATP6V1G2 CCN2 MYRF NAGA TRIM21 PPIP5K1 RCAN1 SKAP1 APOBEC3F POLR2C TSFM NUMA1 MAPT HSP90AB1 ZFHX3 PTPN6 FEZ1 GBE1 FADD CAPZB CPSF4 GMPS GSTO1 IFIT1 U2SURP SFPQ BTN3A2 WWC1 MEF2D STXBP3 MAFF GLS2 GABPB1 MOAP1 STX16 FCHSD2 ROM1 TRAM2 PSMG1 FAM50B TERF2IP SRM CAPN1 KLHL35 RAD23A SPIDR ISCU HDLBP WNT8B RACK1 ACVR2A RASGRP2 TSHR PGAP4 PLK4 APLP2 SHBG IFNA5 G3BP1 GLP1R VCL RPS6KA3 F2R OS9 ATF1 HIRA IL10RB LPP FARP1 NINJ1 BIRC2 MAP4 TTI1 POLR3G CD70 SERINC5 PYGO1 EXO1 JTB TIAL1 CES2 CIRSR GPR39 TAGLN2 NCAPD2 TMEM8B SLC61A1 DOCK9 BCR ADORA2B ATP9B PHYH POU1F1 FABP4 WDR37 AREL1 MEIS2 LRIG1 ATP6V0A2 STAG1 PUM3 AP2M1 TRIM2 CCDC85B DENND4B PSMD11 NAGPA GEM CEACAM1 PRPF31 PHB1 ARHGEF18 PTPRG ELOVL6 ZBTB25 TXNIP SORBS3 WHAMM CRADD CALD1 GTSE1 CTCF ELOVL2 ASAP2 ZFYVE9 LRRC8B AMOTL2 RPS6KA5 E2F5 TBL2 SEMA3F HTR3A RAD50 TXK ATAD2B EGF UNC5C ADAM22 FAM149B1 VPS13A FAAH ADAMTS3 DGAT1 TRIM22 TBC1D22A CYFIP2 BUB1B TNFAIP1 ACADVL SUGP2 KAT8 MYCBP2 AK1 TMEM187 SEL1L3 PPP3CB MAP1B ATP7B PRCP KRT8 MIA2 EEF1E1 ATXN3 ABCF2 CD180 NGDN CDC5L TTLL5 ASB1 USP9X GAPDHS ISG20L2 POLG PDE3B CBS EIF1 SH2B3 PLLP SPI1 MATCAP2 SUPT3H RAB1A VAMP4 GRM5 GPR18 SUSD6 BEX4 CPB2 ARHGAP22 JUP LPCAT1 BFSP2 ABCE1 EML2 CRYZ XRCC5 PLAGL2 CEACAM7 TGM2 CHEK1 INPP5F WDR47 GIP SIPA1L1 HOXB6 EIF5B PYGL ITM2A ZNF165 SCRIB ARL3 BTG3 ABCB6 P2RX4 EIF4B KRT7 TNKS REEP2 MAP2K5 POLD4 PTPRD TNP1 METTL18 NOS3 AHNAK ARHGAP4 FSCN2 TIMM17B ACTR1A CLK3 LAMP3 BTG1 GOLGB1 CTSC IFT27 GPR19 UBC RANBP6 APLP1 NUDT4 SLC25A5 CITED1 GJB5 SLC15A1 FBP1 CAMK1 TAP2 STEAP1 FAM193A LAMB2 DPY19L4 KCNS1 TIAM1 ALG3 ZNF629 ARFGAP3 SMTN NCOR2 OSM TFAP4 PLIN2 SRP14 LRP1 ZBTB5 SPARCL1 IGFBP5 TYRP1 MGA VAMP8 RFX5 SAMM50 PTPRO LRP10 EEF1A2 PPP1R13B SEMA3C ARF3 DDN FLNB ZNF267 WBP1L CRYM PTDSS1 BMPR2 MORC2 MAN2B1 NEU1 SRPX PTPRU MSL1 SCNN1G KAZN HLA-F DTNB KIF11 CLCN2 CHERP ANK1 PKM KCNAB1 CEBPG MED12 CCNF NR4A1 PRPF4 KIF17 CAMK2G MN1 SP110 ENSA RPGR GRIP1 PLXNC1 RIOX2 GSTT1 RARS1 TPX2 TLR3 CTSF CLCA2 ITPKC EI24 PPY ZFR2 INVS DICER1 STX2 BYSL LAPTM4B KAT6B CHRNA1 GALR3 TCIRG1 RHOQ ENDOG TUSC2 HTR6 AIF1 CELSR2 KHSRP NISCH UGDH PLA2G2A CDK14 CLUH PRMT2 NRL UTP20 ACTN4 NDUFS2 NOVA1 EXD2 AXIN1 H1-0 PHF21A TXN2 ACAN CASK PINK1 FARS2 ARL4C RUVBL1 LCAT DST TMEM131L TMX4 DUSP14 WDR73 ITGB1BP1 LDOC1 EN2 DIPK1A DUSP7 PHF2 MCM2 SHB SKP1 ZFX SLC25A16 HSPG2 RAD51C DEPDC5 PTGER3 COL4A5 GJA5 LYN NR4A3 ARPC5 CEBPA VPS39 NR1H3 C6orf62 GUCA1B RPS6KA2 SCAPER CLDN10 ADRA1B ADGRG1 CFTR MBL2 FOXK2 ITGA3 NPTXR CDH3 NUP210 CSTA BLTP2 HSDL2 E2F2 IMPA2 PLXNB2 HMBS PEA15 TBC1D8 OTC PIBF1 ISG15 UBE3B HNRNPAB SUPT5H ANPEP CEP112 LARP4 UQCRC2 GRN RFNG MBOAT2 STAT3 SLC5A6 TMEM11 GABARAPL1 SNCB RRAD ALDH7A1 CSF2 TSSK2 MVP FN1 SRSF5 PMM2 PRKAB1 NR2F6 TASOR MRNIP RGL1 NUPR1 RALA CD24 FGFR3 HNF4A NALF2 SLC27A2 ZNF592 NBAS CSNK1G2 STX6 ALMS1 NSDHL BTRC MR1 ZNF217 RERE ECPAS PTMS SLC25A13 ITPK1 RELB HSPH1 MRPL3 RNF19B GRAMD1B SUPT6H GYS1 DENND2B HINFP MAPRE2 TBC1D9 CDC20 NFATC4 SAT1 RXRG FTO GAS6 PWP1 EPHA5 PPM1A ACIN1 CLIC5 TRPM1 GABBR1 APOBEC3C KPNA3 ARFGEF2 HK2 ABLIM1 CHD5 HAGH IGF1 NFX1 VCAN CD83 PHGDH GDF10 CYP2A6 RABEPK ETV3 DPT GSTM3 CCP110 ABCC8 RAB13 TEAD3 EIF3H CUL1 ARF6 IFNG SLC22A5 RRAGD MBTPS1 CYP17A1 POU6F1 CDKN2B OGG1 H2BC21 H1-4 CALM1 TNRC6B SNRPA1 BMP5 NSG1 FRYL NAGLU UBA1 CTF1 TNFRSF14 AMBP TMF1 MAGEA10 ZNF141 UBR2 AIMP1 SPRED2 DZIP3 GCLM P2RY2 NDUFAF3 HDAC4 TIMP1 RAD51B AHNAK2 FGFR4 LARP1 KLHL20 PEX10 IK UBR5 TIMM44 APAF1 NPRL2 TICAM1 MPPE1 RPS25 SOCS3 POLE3 HSD17B4 PSMC4 MACIR EP300 WSB1 RPL15 EEF1A1 CREM GDF11 KCNJ8 KRT10 DNAJC11 SLC35A1 TMEM59 HSF2 ADCY6 SRGAP3 ANKRD17 GTPBP6 SLC33A1 LRPAP1 CYFIP1 SEMA3D GDE1 ESRRG DMPK DCLRE1A MPV17 DFFB FLNC PPP1R12B LONRF1 TLN1 TRIM32 ATF4 AUTS2 MECOM TST SELPLG BRD2 TSPAN5 ID3 DHCR7 TENT4A MLEC NUP88 IL11RA PLAAT3 FAM168B FLOT1 IFT38 TMCC1 BBS9 CENPE BAZ1B RNF44 ATRN PROCR NMU GAMT CAST SNTB2 ACOT13 HES1 CLEC2B SKP2 PAX1 PDCD2 ARHGEF2 PARD3 TFPI CDH18 LMNB2 PALLD RBM19 ZNF428 AASS RRS1 NOX1 CDK7 MKI67 H4C13 PIK3R3 RABGGTA FANCC RPA2 CYTH2 BCL2 S100A2 PHLPP2 PLCH1 KRT14 NCAM1 DEAF1 AREG CCNB1 LAG3 F10 IQCK HLA-G SARDH ETV4 PTPN13 PRKD1 PIEZO1 TNFSF9 TERF2 SLC25A12 GJC2 TM7SF2 MTSS1 PGAP2 ATF5 CTSL KCTD17 CD48 CTNNAL1 MAST3 AP3B1 PLAU ZHX3 SSTR5 DIP2C CENPF RECK PTPRC PTGS2 EFNA5 ERF WDFY3 ZNF75D DDB2 ZNF195 ARHGAP35 RPA1 SGSH NME1 LYZL6 NAB2 TCF3 PRKAB2 OGFR GPR107 VAMP2 AQP3 POLR2G MBOAT7 ODC1 NKX2-5 AKAP9 KIAA0586 TNFRSF10B SRSF4 CACNB1 DHX38 P2RY6 PRRC2A ATP9A FAM168A NIT1 MAZ USP5 PFKFB3 PCDH9 NDRG4 SYNCRIP STC2 RBL1 VPS45 ZBTB14 BCL7A NCOA2 LETMD1 TRPM2 PXDC1 WWTR1 MAP3K14 DNM3 CPEB3 JARID2 PLK2 SSBP2 DCHS1 IFI35 TRIP11 IGLL1 NPR2 SDHA DZIP1 COLQ CAD MRPL58 POP1 MMACHC EMP1 CCDC106 CDKN3 PDE6C RBM5 PFKM DNAH7 FLT1 ADA CCHCR1 IQGAP1 ZNF239 SMARCC2 GPC5 S100A13 LPXN PRF1 KDM3B SPEF1 DHRS7 MFGE8 RPP40 ABHD3 SLC12A4 PPM1D ARSB CELF3 ADK RANBP2 SYF2 CSHL1 KCNC4 ATP8A1 PAFAH1B1 ZNF132 LHFPL2 RGS19 DTNA ABTB2 SMAD3 AGFG1 CYCS HCFC1 HLA-A ATPAF2 FASN PIP4K2A ZNF79 CTSZ MAST1 GRIN2D GLB1L2 RIDA SYN2 ANXA4 ACVR1B FBLN2 ERCC1 HRAS PSMD12 YBX3 MSI1 LECT2 PLCD1 AURKB TSR1 OPTN CDV3 SMPD1 TEAD4 SOS1 DECR1 RFC5 PHKA1 SFMBT1 PRUNE1 DDIT4 MINAR1 CDC42BPA KLK3 URB2 PTN CASP10 VAMP7 SMAD5 CX3CR1 BIRC5 LAMP2 MAP2K6 FOSB CHD1 HOXD10 DOCK1 ASTN2 TRDMT1 SIK3 ATF6 UFD1 LFNG PRKAR1B ZFC3H1 ACTA2 WDR62 DIAPH2 PML HSPA6 PEPD TMEM109 GSDME CHD3 SNRNP27 PRRG1 RAC2 PLOD3 KDM3A CALCA UBXN7 THBS1 GIGYF2 RBM12 MRPS12 CDC25C NR4A2 VAMP1 MAPRE3 TNFRSF4 ZNF473 TG MISP RAB3A PSMD5 WASF3 MLF2 WBP2 ABCA2 RALGPS1 PRLR DCTN3 BLVRA AXL PRKD2 VEGFB MTOR AGRN CTRL CCN1 PPAT PRKCD IRF6 EIF3J CCL7 ZNF230 NCAPH HRH1 ZNF200 IGSF1 CD300C GSTP1 PHLPP1 GK SRY LIG3 VAMP5 YIPF4 SLC67A2 EPHB6 ZBTB24 COPS7A SOX3 EIF3D COG5 BIRC3 RSL1D1 ASXL3 PRKCA PCNA PUM2 FHIT CHN1 SNX2 HYOU1 PCLAF IL27RA KLK10 PLCE1 MAML1 HDAC9 TRAK1 BARD1 ASCC3 EIF4G3 PPIL6 DHCR24 CACNG1 KIF2C PRPSAP2 ZNF146 RIPOR2 ITSN1 FDXR PSAP SRSF3 ZER1 CCS C17orf75 TMEM158 ETF1 NLGN1 DNAJC13 DGCR2 SQLE PAWR RTCA COL17A1 TNFRSF21 MERTK AKAP13 PEX1 NBR1 FAM171A1 USP24 HOXA4 CERS6 AP3S1 ZCCHC14 TLE1 FZD2 SPTBN1 GAPVD1 UBE2H TNFAIP8 MYBL1 SHC1 ZFR PREP NCR1 FCN2 AURKA MICB MAK16 GUCY1A1 ENPP1 ERC1 FBLN5 UST RNF4 E2F1 FGF8 MICAL3 GATA2 COMP STARD7 TFCP2 ITGA4 EFNB1 MED20 TNIP1 EPHA3 HSPBP1 ESPL1 STX12 HDDC2 BHLHE40 ARHGAP45 SNRPE AMT MNAT1 TCF15 ITGB2 RPS27A IRF1 PHF20 PCP4 GDF15 GUSB GLI1 CAPZA2 SURF1 SCAF11 OAZ3 GPD1L NKG7 SH2D2A NCSTN EAPP MMP16 MYDGF CUL5 SEC24C PLCL2 TBC1D4 GRK5 GADD45A SUMO1 PEX5 CYP2A7 ZFP36 HIPK3 BIK SRSF8 RASSF2 RIN1 SORBS1 TCF12 HABP4 RPS12 SAG ZNF142 CDIPT RAD52 EGR3 PPP1R26 EFNA4 PGAP1 CLASP1 YARS1 POLR1F EXT1 MCM3 NFIB XPC BICRAL STK4 DNA2 ULK1 LSM5 SAA1 PKP4 CUL7 XRCC6 WIF1 E2F4 ENO2 PLIN3 ARSA RBM38 FKBP4 HMGCL KRAS PCYT2 PTP4A1 DNAJB5 ELOB PPFIA3 TRIM28 CDC14B RETREG3 MRE11 BLZF1 RNPEP KLHL21 HLA-DQB1 CTSA KANK3 FEM1C RUNDC3A ARPC3 ZNF423 AFAP1 CCDC28A CUX1 AQP9 SYNE2 SLCO3A1 ST6GAL1 BUB1 SEC22B TUBA1A JUND CEP170B DTX4 BRD1 RALB NACA ZSCAN26 LDLR DYNC1H1 P4HB FOS EHBP1 TSC22D1 COL6A1 CHST10 AHSA1 CTNNA1 KRIT1 ANKRD40 SOX2 FUT8 TARBP1 STK10 ATP5MC2 PPL TADA3 NKX2-1 ARHGEF10 ITPR1 CYP2A13 USP46 ASPHD1 LGMN WDR45 CAMKK2 CLIP1 CD27 FAM149A SLC1A5 SLC39A14 PAXIP1 MAP2K2 LMO4 TSPAN4 CLP1 TCTN3 COASY SLC1A1 ARAP1 PRKD3 MATN3 CDK5R2 RAB5B TWIST1 SLC24A1 SLC6A4 COL11A1 GSE1 FGF18 ITPKB UBE3C CST3 AHCTF1 RUNX1T1 WWOX TIMP4 INPP5D GSPT1 SIPA1L3 TUG1 PPP2R5A ABAT CEBPZ RPS6KA1 HEXA CYBA SUOX KRT16 SLC30A1 PAPPA IGFBP4 ARPC2 BRD8 SMARCD1 EVI2B COG2 NEK9 SEPHS1 SLC7A1 FGF2 HBP1 ZMYM4 MYO7A STX5 MUC2 SKIL

Column: 13073_2018_557_MOESM3_ESM.xlsx-B_stop_codone_cell_lines-Unnamed_5
Caption: datasets (GSE89127) that represent melanoma, lung cancer, gastric carcinoma, and bladder carcinoma cell lines (A**3**)  (A) Description of all alternative splicing events in cancer cell lines after therapy. (B) Identification of stop codons in transcripts with retained introns, which were detected in at least half of cancer cell lines before and after chemotherapy. (C) Description of all alternative splicing events in PDX tumors after different types of therapy. (D) Identification of stop codons in transcripts with retained introns, which were detected in PDX tumors before and after chemotherapy. (E) Description of alternative splicing events in spliceosomal genes in PDX tumors after different types of therapy. (F) Description of insertions which were detected in 7 cell lines (A375, A549, H3122, N87, PC9, RT112, H358) used in our analysis of alternative splicing changes. (XLSX 716 kb)
Genes (25): SRRM1 ZWINT PSMB4 SRSF5 NUP85 SELENBP1 QRICH1 SRSF7 UBXN4 CYP3A5 MCM7 HMGN1 MOV10 CDK5RAP3 ZNF3 NARF WDR6 NIT2 PSMA1 PNISR RBM5 SUN1 RSRC2 THOC1 RBM6

Column: 13073_2018_557_MOESM3_ESM.xlsx-C_all_splice_pdx-Unnamed_1
Genes (558): RCHY1 DTYMK NEDD1 USP8 ATG16L1 ZNF3 CDC42SE1 PMM1 MAGOHB RFC5 TAF2 NDUFAF1 FANCI TRMT13 ALG5 ERCC3 QRICH1 DYNC2LI1 CD164 LAMB2 CCNDBP1 TSEN2 SP140 RPL3 CIAO1 FASTKD4 CPSF7 SRSF11 STARD3NL NAPSA APRT NGDN MYL6 ZNF207 C1orf174 NPM1 CKLF BPHL SELENBP1 SRSF1 PNP YBX3 ABLIM3 TM4SF1 MCM7 MCTS1 SUPT7L SLC50A1 SEC24C CD74 LUC7L3 DNTTIP1 MAEA MLH1 LCOR XPOT POLR1C HNRNPC METTL15 CLK4 MRPL58 HADHA CLK1 RSRP1 ACIN1 SETD5 NAGK TROAP TRPT1 HDAC9 RBM39 AUP1 TTC9C ZFYVE19 ORC2 TOP3B OTUB1 AZIN1 TUBA1A CSNK2A1 TK1 TSPAN31 VPS29 BIRC5 ZNF680 ALAD SRRM1 BMAL1 MLKL PSMD11 RSRC2 STAT2 ZFAND6 WARS1 NDUFS2 NUSAP1 EXO1 PSME2 ILF3 SF3B1 RPL10 NDUFA10 CASP8 COQ6 WDR6 PEX2 CALU BECN1 MYNN CD46 CYTH2 NELFCD ALDOA PINK1 PRC1 BCHE KIF22 INTS9 SLC38A1 RIOX2 GPATCH2L PIGP TNC DDX17 ZNF655 NAT1 AFTPH FN1 EIF3B CHURC1 PSMD2 ORMDL1 PSME3IP1 MED23 RBMX NDUFB6 RBM25 TMEM59 ARFIP1 DDX39B PITRM1 TTC14 AOPEP PRPF39 PARL RFXANK DDX47 ANXA7 IFT43 TBC1D15 INTS7 SLC35B1 SNX5 TRAPPC6B RBM41 THADA TRA2B MRPL43 OGT HLA-DRB1 GTPBP2 ZNF300 RPL41 PTPRM RACK1 NOP56 ECI2 TCTN3 USP53 SUN1 NOL8 PPIA HMGN1 HNRNPH1 UROD IMPDH2 RPN2 WDR55 NXF1 SPAG5 PIGF GGCT USP15 CGRRF1 E2F4 NSF TMEM18 VPS13B KANSL2 PIP4K2C P4HA2 GNL2 EEF1D ZSWIM7 HEMK2 RABGGTB CCNL1 DNAJC10 SEC14L2 NOL11 CABYR PCBP2 CTSC LMLN EDEM2 AURKA DNAH2 JTB RBKS P2RX4 UBE2D3 DDX11 TOR1AIP2 BCL2L13 SNUPN PPP1R12A DTX3L ENOSF1 PLAUR EIF1 POLG UQCRH RAB34 FSAF1 BRD8 LGALS3BP GBP1 TAF1D IRF9 COA1 UBXN11 RO60 DRC10 KDM3A NSD1 NDUFAF7 CEP57 LAMP2 SPOP MMS22L B4GALT3 NAA40 EIF3E TMF1 TMBIM6 NBN TRIM22 TMEM39A DRG2 PDZD11 ATP5PD WRAP73 MAT2A UBQLN1 THAP7 PSMC3IP DNM1L ZWINT ARIH2 KIAA1191 LIMA1 MRPS10 ABHD4 MBNL1 MTX1 VRK2 TMEM116 KRIT1 UBXN1 CTNND1 PCYT1A THOC1 RNF216 HLA-C RNF115 NPC1 ENO1 DRC12 HNRNPH3 RABEPK RPAIN FAHD2A DCTN1 NASP CDC37 FLAD1 MLPH COPS6 SAMD12 LARP1B GALT SRSF5 TRA2A CBR4 AP4B1 APEX1 FAM111A CCDC28B C9orf72 HSD17B4 VMP1 HDAC3 EPN2 HMBS UBA7 ZZZ3 JMJD6 IDH3B COX16 GMPR2 GLE1 ABCD4 PREPL DCUN1D4 FAXDC2 COMMD3 CTSH CUEDC1 PGAP2 SHE ZNF567 SNAP23 ACOT8 MLX CDK5RAP3 BHLHE40 IFT22 MAGED2 TANGO2 DYNC2I1 DDX3Y DENND5A NRP1 LIN7C ECD BTN3A3 ZFAND1 KTN1 U2AF1 S100A13 VCAN NABP1 ARL16 HNRNPDL ALG13 PMPCB ZNF451 ENSA NONO YWHAZ MFF KCNN4 KIZ WDR11 RBM5 MTG1 FDPS EIF4A2 NARF ADGRF1 CNBP CHCHD7 APTX SKIC8 CDS2 SCG5 ITGB1BP1 GNL3 PHAF1 PDCD6 GALE ANKRD36C PFDN5 HLTF BSDC1 MAP4 THOC6 SLC25A39 MTIF2 MARF1 BDH2 ACAD8 NME1 IL32 ACER3 EXOSC9 PNPT1 SRSF7 CARS1 RTN3 NOLC1 PEX1 PHPT1 STING1 CAPZB PFKP MAP4K4 METTL17 AP1G2 CRADD TOE1 ARPC1A ITGA6 OCIAD1 SRSF3 DENND10 TIMCC NPRL2 CD44 PLSCR4 NOC3L TTC17 SLC25A26 MITD1 CLN3 KRTCAP2 DDIT3 FIBP CYP3A5 RBM6 POLR2G PRMT5 STAT6 AKR1A1 RFFL QTRT2 ETFB LMO7 EIF2B5 LDHA GSTZ1 SEC31A ZDHHC9 WAC PSMB4 TCF25 SLC37A3 GRSF1 DNAJC2 DPY30 RPS24 TXNRD1 MOV10 ANGEL2 AZGP1 CALD1 RPL23 AP2B1 FASTKD3 SLC25A14 EIF3I NFX1 SNRPE GSS LIN37 DNAJB12 WSB1 RABGAP1L ABI1 PSMA1 GFPT1 RPSA NAA25 NARS1 CHRNB1 NT5C2 FUT8 CDCA7 ALG6 CPNE1 MRPL22 TTC31 USP42 RPUSD4 TAOK3 ATP5MF ZNF7 OXA1L ADCY6 LRIF1 COMMD2 CREB3L4 ARPC4-TTLL3 EWSR1 TMEM14B PDXDC1 WDR19 NME2 CYB5D1 ATP5PO RPP30 G3BP1 PPP4R1 GPAT2 MATR3 FBXO9 CNDP2 ECHDC1 HNRNPA2B1 COG4 RPL17 SREK1 LETMD1 AGPAT4 HFE MORF4L2 WDR75 OCIAD2 EXOSC8 FGFR1OP2 RPAP1 PCNX4 HIKESHI WDR73 RPL8 BRDT SUPT20H PNISR HSDL2 NOP2 PFKM IFITM1 TIMELESS HPS4 PABPC1 TCERG1 NIT2 TIA1 DDX55 TRIM45 TUT1 ANKRD12 EIF4G2 GSTK1 RPL22L1 PSMA3 NICN1 MRPL55 CGGBP1 ANKZF1 ZNF317 CCDC14 HMGN2 PTGES3 SMYD2 MRPS11 EFHC1 FLNB SMIM7 L3MBTL2 RAB24 RBM4 THEM4 MKKS NUP85 WDR83 UBXN4 ANXA2

Column: 13073_2018_557_MOESM3_ESM.xlsx-D_stop_codone_pdx-Unnamed_5
Genes (24): PNISR MCM7 ACD NXF1 WDR73 DDX39A IDI1 SRSF7 RBM6 TMEM184A FAM219B SIRT7 DMKN HNRNPH1 QTRT1 NAA40 STAT2 TECR RHOT2 ACADVL CENPT ARL6IP4 RFNG METTL17

Column: 13073_2018_557_MOESM3_ESM.xlsx-E_splicing_factors-Unnamed_1
Genes (8): SRSF5 HNRNPA2B1 SRRM1 THOC1 RBM39 RBM5 SRSF7 RBM6

Column: 13073_2018_557_MOESM3_ESM.xlsx-F_CNV-Therapy-induced_stress_response_is_associated_with_downregulation_of_pre-mRNA_splicing_in_cancer_cells
Genes (139): GUSB NRDE2 ACOX1 FOXC1 UTP14C ATG9B TASOR2 ANKRD36C OGFRL1 NCK1 PAF1 C17orf107 KRT83 ZNF141 C9 TMEM81 EBF1 BTBD8 TMC5 TCP1 BRD1 PPP4R3A ATXN2 GRAMD2A S100A14 TMEM41B ASXL1 PIR CAPN15 CRACD BCAS3 CEP162 FBXO27 APAF1 LIPM TMEM67 ZNF264 CACNA1F HECA ELF3 PUS7 GPR87 GDF15 RIMS2 ACTN1 ZNF107 TICAM1 SPATA6 ATF7IP CENPF FANCM HPGD ZNF793 FOXN2 SF3B2 MYO1D CFAP418 ASPM NCOR2 FERMT2 ZDHHC23 BICC1 AKR1C1 INTS2 ANKRD36 PRRG2 CEBPA TET2 MEIOC SPTAN1 SNTB1 SKP1 ARHGAP5 ELL2 KMT2C CPXM1 TBC1D19 LONP2 ZNF253 NUDT6 TSC22D4 CBX8 TCEAL3 PTPN13 RNF19B ARHGAP45 PCNX3 DCAF17 RETSAT NLRP3 ZC2HC1C ADAMTS2 HLA-DRB5 KRT85 SEPSECS EXOC3L1 BCHE EIF5B PPWD1 DNAH7 ARIH1 GCFC2 PPM1D XIAP CNOT1 TTC17 KRT17 KANSL1L ELMOD2 DTL EMILIN3 DDX54 TASP1 OXNAD1 TRAPPC9 C2CD3 SMARCC1 DICER1 CDH23 FOXR2 AKR1B15 HYAL4 PSTPIP2 ARID4A ST7L CLCN2 KRT15 SRRM5 ROBO1 GPR34 PAK1 IRF2BP2 GRB14 ITPR2 KRT10 CDKN1A L3MBTL3 ATP6AP1 OPN4
